Gene lists read by software from the paper's tables and supplementary files (Rummagene). Names were converted to human gene symbols, whatever the organism studied; row order is not kept.

Genes (87): ACTA2, ADRB1, AGRN, ALDH1A2, ATP1B1, ATP2A2, BNC1, CACNA1C, CD36, CD9, CHAD, CILP2, CKMT2, CNN1, COL1A1, COL3A1, COL5A3, COMP, COX6A2, COX7A1, CPT1B, CRYAB, CXCL8, DDAH1, DES, DKK3, ELN, FABP3, FBLN1, FMOD, FN1, GAPDH, GATA4, GATA5, GATA6, GJA1, HAND2, HAS1, HBEGF, HCN2, HCN4, HP, HRC, IGFBP4, IL33, KCND3, KCNH2, KCNJ2, KCNK1, LDHA, LOX, MAB21L2, MFN2, MKI67, MLYCD, MSLN, MYH11, MYH6, MYH7, MYLK, MYOM3, MYOZ2, NFATC1, NOTCH1, NPPB, PALLD, PDK4, POSTN, RBP4, SEMA3D, SLC2A1, SLC2A4, SOX4, SOX9, TBP, TBX18, TCAP, TCF21, TIMP3, TNC, TNNI1, TNNI3, UPK3B, VCAM1, VEGFA, WIF1, WT1
Column: 41467_2023_43312_MOESM7_ESM.xlsx-Sheet1-Gene
Caption: the house keeping gene TBP is shown. Primer sequences are listed in Supplementary Data **4**  Supplementary Data 4

Genes (1002): A2M, AAK1, AARS1, ABCA7, ABCC5, ABLIM1, ACACB, ACAT2, ACTA2, ACTB, ACTC1, ACTG1, ACYP1, ADAMTS9, ADD2, ADI1, ADM, ADSS1, AFDN, AFF4, AGL, AHI1, AHNAK, AHNAK2, AKAP13, AKAP6, AKAP9, ALPK2, ALPK3, ANGPT1, ANK3, ANKRD1, ANKRD11, ANKRD12, ANKRD13A, ANKRD36C, ANKRD37, ANLN, ANP32B, ANP32E, APOBEC2, APOE, APOLD1, AREG, ARG2, ARGLU1, ARHGAP11A, ARHGAP29, ARHGAP35, ARID1B, ARID5B, ARL6IP1, ARLN, ARPC5, ASF1B, ASH1L, ASPM, ASS1, ASXL1, ATAD2, ATAD5, ATF3, ATF4, ATP11A, ATP13A3, ATP2B4, ATP5F1D, ATP5F1E, ATP5MC3, ATP5ME, ATP5MJ, ATP5MK, ATP5PD, ATP5PF, ATP5PO, ATRX, AURKA, AURKB, BAG3, BANF1, BARD1, BCAR1, BCL2L12, BCLAF1, BDP1, BEX3, BHLHE40, BIRC5, BLOC1S1, BLTP1, BMPR2, BNIP3, BPTF, BRCA1, BRCA2, BRI3BP, BRIP1, BTG1, BTG3, BUB1, BUB1B, BUB3, BZW1, C12orf75, C1orf105, C21orf58, C7, CACNA1C, CACYBP, CALD1, CALM1, CALM2, CALM3, CALR, CAMK2D, CARHSP1, CASP8AP2, CASQ1, CAV1, CBX1, CBX3, CBX5, CCAR1, CCDC14, CCDC141, CCDC18, CCDC34, CCDC85B, CCDC88A, CCL2, CCL21, CCN1, CCNA2, CCNB1, CCNB2, CCND2, CCNL1, CCT5, CD2AP, CD59, CD63, CD99, CDC20, CDC25B, CDC42EP3, CDC45, CDC6, CDCA2, CDCA3, CDCA5, CDCA8, CDK1, CDK16, CDK2, CDK2AP1, CDK5RAP2, CDKN1A, CDKN2D, CDKN3, CDT1, CEBPD, CEBPG, CENPE, CENPF, CENPH, CENPK, CENPM, CENPN, CENPU, CENPW, CEP152, CEP295, CEP55, CEP70, CFL1, CFLAR, CGNL1, CHAF1A, CHCHD10, CHD4, CHD9, CHEK1, CIP2A, CIT, CITED2, CKAP2, CKAP2L, CKAP5, CKB, CKM, CKS1B, CKS2, CLIC1, CLIC4, CLSPN, CMC4, CMYA5, CNTLN, CNTRL, COL18A1, COL1A1, COL1A2, COL3A1, COL4A1, COL4A2, COL6A2, COMMD4, COX14, COX4I1, COX5A, COX5B, COX6A2, COX6B1, COX6C, COX7A1, COX7B, COX7C, COX8A, COXFA4, CPAP, CPEB4, CRABP2, CRIP1, CRYAB, CRYBG3, CSE1L, CSRP1, CSRP3, CTSZ, DAZAP1, DBF4, DBI, DCBLD2, DCN, DCTN3, DDIT3, DDIT4, DDX11, DDX17, DDX39A, DDX3X, DDX5, DEK, DENND5B, DEPDC1, DERL3, DES, DGKD, DGKH, DHFR, DIAPH3, DLGAP5, DLK1, DMD, DNA2, DNAJB1, DNAJC9, DNMT1, DSN1, DSP, DST, DTL, DTYMK, DUT, DYNC1H1, DYNC2I2, DYNLL1, DYRK1A, E2F1, E2F8, ECT2, EEF1A1, EEF1A2, EEF1G, EGFL7, EGLN1, EGLN3, EIF1, EIF1B, EIF2S2, EIF3K, EIF4A2, EIF5, ELOB, EMC10, EMC9, ENDOG, ENO1, ENO2, ENO3, ENTREP1, ERH, ERO1A, ESCO2, ETS2, EXOSC8, EXOSC9, EZH2, F10, FAABTP, FABP3, FABP5, FADS2, FAM111B, FAM162A, FANCA, FANCD2, FANCI, FAT1, FBLN1, FBN2, FBXO32, FEM1B, FEM1C, FEN1, FERMT2, FGF12, FHL2, FHOD3, FILIP1, FITM1, FLNB, FLNC, FN1, FNDC3B, FNIP2, FOXM1, FTH1, FTL, FUS, FXYD1, G0S2, G2E3, GADD45A, GADD45B, GADD45G, GALK1, GAPDH, GAS2L3, GCHFR, GDI2, GGCT, GGH, GINS1, GINS2, GINS4, GJC1, GLG1, GLRX5, GMNN, GNG11, GOLGA4, GOLGA8A, GOLGB1, GOT1, GPAT3, GPI, GPNMB, GPX3, GPX4, GRPEL1, GSPT1, GSTM4, GTF2A2, GTF2I, GTSE1, GYPC, H1-10, H1-2, H1-3, H1-4, H1-5, H2AC20, H2AX, H2AZ1, H2AZ2, H3-3A, H3-3B, H4C3, HAT1, HDGF, HELLS, HERC2, HERPUD1, HES1, HIF1A, HIGD2A, HINT1, HIPK2, HIRIP3, HK2, HLA-B, HLA-C, HLTF, HMG20B, HMGB1, HMGB2, HMGB3, HMGN1, HMGN2, HMGN3, HMGN5, HMGXB4, HMMR, HNRNPA0, HNRNPA1, HNRNPA2B1, HNRNPA3, HNRNPAB, HNRNPF, HNRNPH3, HNRNPM, HNRNPR, HNRNPUL1, HOPX, HP1BP3, HSF1, HSP90AA1, HSP90B1, HSPA1A, HSPA9, HSPB1, HSPB2, HSPB6, HSPB7, HSPG2, ID2, IER3, IFI27L2, IFI6, IFITM2, IFITM3, IFT25, IGF1R, IGF2, IGFBP2, IGFBP4, IGFBP5, IGFBP6, IGFBP7, ILF2, ILF3, INHA, IPO9, IQGAP3, IRF2BP2, IRS2, ISG15, ITGA7, ITGAV, ITGB1, ITGB3BP, JMJD6, JPT1, JUN, KCNE5, KDM3A, KHDRBS1, KIAA0586, KIDINS220, KIF11, KIF14, KIF18A, KIF1B, KIF20A, KIF20B, KIF21A, KIF22, KIF23, KIF2C, KIF4A, KIF5B, KIFC1, KLF6, KLHL24, KLK10, KMT2C, KMT2E, KMT5A, KNL1, KNSTRN, KNTC1, KPNA2, KPNB1, KRT18, KRT19, LAMA2, LAMB2, LBR, LDB3, LDHA, LDLR, LGALS1, LGALS12, LGALS3, LGR4, LIG1, LIMS1, LMCD1, LMNA, LMNB1, LMNB2, LMO7, LNPEP, LPL, LPP, LRATD2, LSM3, LSM4, LSM5, LTBP1, LUC7L3, MACF1, MAD2L1, MAD2L2, MAP1B, MAP1LC3B, MAP4, MAP4K4, MARCKS, MARCKSL1, MAZ, MB, MBNL2, MBTPS1, MCM10, MCM2, MCM3, MCM4, MCM5, MCM6, MCM7, MCM8, MDK, MEF2A, MEIS2, MGP, MGST3, MICAL3, MIF, MIMS1, MIMS2, MIS18BP1, MKI67, MLLT11, MMP15, MMS22L, MND1, MORF4L2, MPHOSPH9, MRPL41, MSH2, MSH6, MSRB2, MT1E, MT1F, MT1X, MT2A, MT3, MTCL2, MTHFD1, MTHFD2, MXD3, MYBL1, MYBL2, MYBPC3, MYEF2, MYH10, MYH6, MYH7, MYH7B, MYL2, MYL3, MYL4, MYL6, MYL7, MYL9, MYLK3, MYO18A, MYO18B, MYO9A, MYOM1, MYOZ2, MYPN, MZT1, MZT2A, N4BP2L2, NAMPT, NASP, NAV1, NAV2, NCAM1, NCAPD2, NCAPD3, NCAPG, NCAPG2, NCAPH, NCKAP1, NDC80, NDE1, NDRG1, NDUFA1, NDUFA11, NDUFAF4, NDUFB1, NDUFB2, NDUFS6, NEBL, NEK2, NEK7, NES, NEURL1B, NEXN, NFIA, NFIB, NFIL3, NIPBL, NKTR, NMRK2, NMU, NNT, NOAZFP, NOP56, NPPA, NPPB, NR1D1, NREP, NSD2, NT5DC2, NUCB2, NUCKS1, NUDCD2, NUDT1, NUDT11, NUF2, NUSAP1, OBSCN, ODAM, OIP5, ORC6, OSBPL8, OTUD1, P4HA1, PAFAH1B3, PAG1, PAK4, PALLD, PALM2AKAP2, PAM, PARP2, PARPBP, PAXBP1, PBK, PBRM1, PCBP2, PCDH20, PCDH7, PCDH9, PCGF5, PCLAF, PCM1, PCNA, PDE4DIP, PDK1, PDK4, PDLIM5, PDP1, PEBP1, PEG10, PFKFB3, PFN1, PGAM2, PGK1, PGP, PGRMC1, PHF19, PHGDH, PHIP, PHLDB2, PHPT1, PICALM, PIM1, PIMREG, PKIA, PKIG, PKM, PKMYT1, PKN2, PKP4, PLCE1, PLEC, PLEKHA7, PLIN2, PLIN3, PLK1, PLN, PLOD2, PNISR, PNN, POC1A, POLA1, POLA2, POLD3, POLE3, POLQ, POLR2L, PPIA, PPM1G, PPP1CC, PPP1R12B, PPP1R15A, PPP1R1A, PPP1R3B, PPP1R3C, PRC1, PRIM1, PRKAA2, PRKDC, PRP4K, PRR11, PRRC2B, PSD3, PSIP1, PSMB6, PSMC3IP, PTMA, PTMS, PTN, PTPRD, PTTG1, PXMP2, QKI, RACGAP1, RAD21, RAD51AP1, RAMP1, RAN, RANBP1, RANGAP1, RASGRP2, RBBP4, RBBP8, RBM20, RBM24, RBM39, RBM5, RBMX, RBP1, RBPJ, RCAN1, RCCD1, REXO5, RFC1, RFC2, RFC3, RFC4, RGS5, RHEB, RIF1, RIOK3, RLF, RMI2, RNASEH2B, RNF150, RNF207, RNMT, RNPC3, ROBO1, RORA, RRAGC, RRM1, RRM2, RSBN1, RSL1D1, RSRC1, RSRC2, RSRP1, RTKN2, RUVBL2, RYBP, RYR2, S100A11, S100A13, S100A4, S100A6, SAC3D1, SACK1D, SACS, SAE1, SCAF11, SCD, SCLT1, SELENOS, SELENOW, SEPHS1, SEPTIN10, SERF2, SERPINH1, SERTAD2, SFPQ, SGCB, SGIP1, SGMS1, SGO1, SGO2, SH3PXD2A, SH3RF2, SHCBP1, SIPA1L2, SIVA1, SKA1, SKA2, SKIL, SLBP, SLC16A1, SLC1A3, SLC25A4, SLC25A6, SLC2A1, SLC2A3, SLC38A1, SLC38A2, SLC3A2, SLC6A6, SLC8A1, SLF1, SLF2, SLFN13, SLIT3, SLK, SMARCA1, SMARCA4, SMC1A, SMC2, SMC3, SMC4, SMCHD1, SMG1, SMPX, SMS, SNCA, SNRNP70, SNRPB, SNRPC, SNRPD1, SNRPE, SNRPG, SNTA1, SNU13, SOCS3, SOD3, SON, SORBS2, SORT1, SOX11, SPAG4, SPAG5, SPARC, SPC24, SPC25, SPDL1, SPTAN1, SPTBN1, SRP14, SRP9, SRRM2, SRSF10, SRSF2, SRSF3, SSRP1, STAT3, STBD1, STC2, STIP1, STMN1, SUGP2, SUN2, SUPT16H, SUZ12, SVIL, SYNE1, SYNE2, TACC3, TAF1D, TAGLN, TANC1, TAOK1, TARS1, TBL1XR1, TCAP, TEAD1, TENT5A, TESC, TFPI2, TFRC, TIMELESS, TIMP1, TK1, TLNRD1, TMED5, TMEM106C, TMEM150A, TMEM160, TMEM176A, TMEM176B, TMEM97, TMPO, TMSB10, TMSB15A, TMSB4X, TMX4, TNFRSF12A, TNMD, TNNC1, TNNI1, TNNI3, TNNT2, TNPO1, TNRC6B, TNS1, TOMM7, TOP2A, TOPBP1, TPGS2, TPI1, TPM1, TPT1, TPX2, TRIM59, TRIOBP, TRIP13, TROAP, TTC3, TTF2, TTK, TTN, TUBA1A, TUBA1B, TUBA1C, TUBB, TUBB1, TUBB4B, TUBB6, TUBG1, TUT4, TYMS, UACA, UBALD2, UBB, UBC, UBE2C, UBE2S, UBE2T, UBR4, UHRF1, UQCR10, UQCR11, UQCRB, UQCRH, UQCRQ, USP1, USP11, USP34, USP9X, UTRN, VCAN, VCL, VEGFA, VIM, VMP1, VPS13A, VPS13C, VRK1, WBP11, WDHD1, WDR45B, WDR76, WEE1, WNK1, WSB1, XIRP1, XIRP2, XRCC2, XRCC5, XRCC6, YBX1, YEATS4, YWHAH, ZBTB43, ZDHHC12, ZEB1, ZFYVE16, ZGRF1, ZMYM2, ZNF292, ZNF367, ZNF638, ZNF714, ZNF724, ZRANB2, ZWILCH, ZWINT
Column: 41467_2023_43312_MOESM5_ESM.xlsx-All_DEGs-Supplementary_Table_2_Differentially_expressed_genes_in_each_cardiomyocyte_cluster
Caption: transcriptionally distinct clusters in both control and CI organoids (Fig. 5C, D, Supplementary Data **2**)  Supplementary Data 2

Genes (994): A2M, AAK1, AARS1, ABCA7, ABCC5, ABLIM1, ACACB, ACAT2, ACTA2, ACTB, ACTC1, ACTG1, ACYP1, ADAMTS9, ADD2, ADI1, ADM, ADSS1, AFDN, AFF4, AGL, AHI1, AHNAK, AHNAK2, AKAP13, AKAP6, AKAP9, ALPK2, ALPK3, ANGPT1, ANK3, ANKRD1, ANKRD11, ANKRD12, ANKRD36C, ANKRD37, ANLN, ANP32B, ANP32E, APOBEC2, APOE, APOLD1, AREG, ARG2, ARGLU1, ARHGAP11A, ARHGAP29, ARHGAP35, ARID1B, ARID5B, ARL6IP1, ARLN, ARPC5, ASF1B, ASH1L, ASPM, ASS1, ASXL1, ATAD2, ATAD5, ATF3, ATF4, ATP11A, ATP13A3, ATP2B4, ATP5F1D, ATP5F1E, ATP5MC3, ATP5ME, ATP5MJ, ATP5MK, ATP5PD, ATP5PF, ATP5PO, ATRX, AURKA, AURKB, BAG3, BANF1, BARD1, BCAR1, BCL2L12, BCLAF1, BDP1, BEX3, BHLHE40, BIRC5, BLOC1S1, BLTP1, BMPR2, BNIP3, BPTF, BRCA1, BRCA2, BRI3BP, BRIP1, BTG1, BTG3, BUB1, BUB1B, BUB3, BZW1, C12orf75, C1orf105, C21orf58, C7, CACNA1C, CACYBP, CALD1, CALM1, CALM2, CALM3, CALR, CAMK2D, CARHSP1, CASP8AP2, CASQ1, CAV1, CBX1, CBX3, CBX5, CCAR1, CCDC14, CCDC141, CCDC18, CCDC34, CCDC85B, CCDC88A, CCL2, CCL21, CCN1, CCNA2, CCNB1, CCNB2, CCND2, CCNL1, CCT5, CD2AP, CD59, CD63, CD99, CDC20, CDC25B, CDC42EP3, CDC45, CDC6, CDCA2, CDCA3, CDCA5, CDCA8, CDK1, CDK16, CDK2, CDK2AP1, CDK5RAP2, CDKN1A, CDKN2D, CDKN3, CDT1, CEBPD, CEBPG, CENPE, CENPF, CENPH, CENPK, CENPM, CENPN, CENPU, CENPW, CEP152, CEP295, CEP55, CEP70, CFL1, CFLAR, CGNL1, CHAF1A, CHCHD10, CHD4, CHD9, CHEK1, CIP2A, CIT, CITED2, CKAP2, CKAP2L, CKAP5, CKB, CKM, CKS1B, CKS2, CLIC1, CLIC4, CLSPN, CMC4, CMYA5, CNTLN, CNTRL, COL18A1, COL1A1, COL1A2, COL3A1, COL4A1, COL4A2, COL6A2, COMMD4, COX14, COX4I1, COX5A, COX5B, COX6A2, COX6B1, COX6C, COX7A1, COX7B, COX7C, COX8A, COXFA4, CPAP, CPEB4, CRABP2, CRIP1, CRYAB, CRYBG3, CSE1L, CSRP1, CSRP3, CTSZ, DAZAP1, DBF4, DBI, DCBLD2, DCN, DCTN3, DDIT3, DDIT4, DDX11, DDX17, DDX39A, DDX3X, DDX5, DEK, DENND5B, DEPDC1, DERL3, DES, DGKD, DGKH, DHFR, DIAPH3, DLGAP5, DLK1, DMD, DNA2, DNAJB1, DNAJC9, DNMT1, DSN1, DSP, DST, DTL, DTYMK, DUT, DYNC1H1, DYNC2I2, DYNLL1, DYRK1A, E2F1, E2F8, ECT2, EEF1A1, EEF1A2, EEF1G, EGFL7, EGLN1, EGLN3, EIF1, EIF1B, EIF2S2, EIF3K, EIF4A2, EIF5, ELOB, EMC10, EMC9, ENDOG, ENO1, ENO2, ENO3, ENTREP1, ERH, ERO1A, ESCO2, ETS2, EXOSC8, EXOSC9, EZH2, F10, FAABTP, FABP3, FABP5, FADS2, FAM111B, FAM162A, FANCA, FANCD2, FANCI, FAT1, FBLN1, FBN2, FBXO32, FEM1B, FEM1C, FEN1, FERMT2, FGF12, FHL2, FHOD3, FILIP1, FITM1, FLNB, FLNC, FN1, FNDC3B, FNIP2, FOXM1, FTH1, FTL, FUS, FXYD1, G0S2, G2E3, GADD45A, GADD45B, GADD45G, GALK1, GAPDH, GAS2L3, GCHFR, GDI2, GGCT, GGH, GINS1, GINS2, GINS4, GJC1, GLG1, GLRX5, GMNN, GNG11, GOLGA4, GOLGA8A, GOLGB1, GOT1, GPAT3, GPI, GPNMB, GPX3, GPX4, GRPEL1, GSPT1, GSTM4, GTF2A2, GTF2I, GTSE1, GYPC, H1-10, H1-2, H1-3, H1-4, H1-5, H2AC20, H2AX, H2AZ1, H2AZ2, H3-3A, H3-3B, H4C3, HAT1, HDGF, HELLS, HERC2, HERPUD1, HES1, HIF1A, HIGD2A, HINT1, HIPK2, HIRIP3, HK2, HLA-B, HLA-C, HLTF, HMG20B, HMGB1, HMGB2, HMGB3, HMGN1, HMGN2, HMGN3, HMGN5, HMGXB4, HMMR, HNRNPA0, HNRNPA1, HNRNPA2B1, HNRNPA3, HNRNPAB, HNRNPF, HNRNPH3, HNRNPM, HNRNPR, HNRNPUL1, HOPX, HP1BP3, HSF1, HSP90AA1, HSP90B1, HSPA1A, HSPA9, HSPB1, HSPB2, HSPB6, HSPB7, HSPG2, ID2, IER3, IFI27L2, IFI6, IFITM2, IFITM3, IFT25, IGF1R, IGF2, IGFBP2, IGFBP4, IGFBP5, IGFBP6, IGFBP7, ILF2, ILF3, INHA, IPO9, IQGAP3, IRF2BP2, IRS2, ISG15, ITGA7, ITGAV, ITGB1, ITGB3BP, JMJD6, JPT1, JUN, KCNE5, KDM3A, KHDRBS1, KIAA0586, KIDINS220, KIF11, KIF14, KIF18A, KIF1B, KIF20A, KIF20B, KIF21A, KIF22, KIF23, KIF2C, KIF4A, KIF5B, KIFC1, KLF6, KLHL24, KMT2C, KMT2E, KMT5A, KNL1, KNSTRN, KNTC1, KPNA2, KPNB1, KRT18, KRT19, LAMA2, LAMB2, LBR, LDB3, LDHA, LDLR, LGALS1, LGALS3, LGR4, LIG1, LIMS1, LMCD1, LMNA, LMNB1, LMNB2, LMO7, LNPEP, LPL, LPP, LRATD2, LSM3, LSM4, LSM5, LTBP1, LUC7L3, MACF1, MAD2L1, MAD2L2, MAP1B, MAP1LC3B, MAP4, MAP4K4, MARCKS, MARCKSL1, MAZ, MB, MBNL2, MBTPS1, MCM10, MCM2, MCM3, MCM4, MCM5, MCM6, MCM7, MCM8, MDK, MEF2A, MEIS2, MGP, MGST3, MICAL3, MIF, MIMS1, MIMS2, MIS18BP1, MKI67, MLLT11, MMP15, MMS22L, MND1, MORF4L2, MPHOSPH9, MRPL41, MSH2, MSH6, MSRB2, MT1E, MT1F, MT1G, MT1X, MT2A, MT3, MTCL2, MTHFD1, MTHFD2, MXD3, MYBL1, MYBL2, MYBPC3, MYEF2, MYH10, MYH6, MYH7, MYH7B, MYL2, MYL3, MYL4, MYL6, MYL7, MYL9, MYLK3, MYO18A, MYO18B, MYO9A, MYOM1, MYOZ2, MYPN, MZT1, MZT2A, N4BP2L2, NAMPT, NASP, NAV1, NAV2, NCAM1, NCAPD2, NCAPD3, NCAPG, NCAPG2, NCAPH, NCKAP1, NDC80, NDE1, NDRG1, NDUFA1, NDUFA11, NDUFAF4, NDUFB1, NDUFB2, NDUFS6, NEBL, NEK2, NEK7, NES, NEURL1B, NEXN, NFIA, NFIB, NFIL3, NIPBL, NKTR, NMRK2, NMU, NNT, NOAZFP, NOP56, NPPA, NPPB, NR1D1, NREP, NSD2, NT5DC2, NUCB2, NUCKS1, NUDCD2, NUDT1, NUF2, NUSAP1, OBSCN, ODAM, OIP5, ORC6, OSBPL8, OTUD1, P4HA1, PAFAH1B3, PAG1, PAK4, PALLD, PALM2AKAP2, PAM, PARP2, PARPBP, PAXBP1, PBK, PBRM1, PCBP2, PCDH20, PCDH7, PCDH9, PCGF5, PCLAF, PCM1, PCNA, PDE4DIP, PDK1, PDK4, PDLIM5, PDP1, PEBP1, PEG10, PFKFB3, PFN1, PGAM2, PGK1, PGP, PGRMC1, PHF19, PHGDH, PHIP, PHLDB2, PHPT1, PICALM, PIM1, PIMREG, PKIA, PKIG, PKM, PKMYT1, PKN2, PKP4, PLCE1, PLEC, PLEKHA7, PLIN2, PLIN3, PLK1, PLN, PLOD2, PNISR, PNN, POC1A, POLA1, POLA2, POLD3, POLE3, POLQ, POLR2L, PPIA, PPM1G, PPP1CC, PPP1R12B, PPP1R15A, PPP1R1A, PPP1R3B, PPP1R3C, PRC1, PRIM1, PRKAA2, PRKDC, PRP4K, PRR11, PRRC2B, PSD3, PSIP1, PSMB6, PSMC3IP, PTMA, PTMS, PTN, PTPRD, PTTG1, PXMP2, QKI, RACGAP1, RAD21, RAD51AP1, RAMP1, RAN, RANBP1, RANGAP1, RASGRP2, RBBP4, RBBP8, RBM20, RBM24, RBM39, RBM5, RBMX, RBP1, RBPJ, RCAN1, RCCD1, REXO5, RFC1, RFC2, RFC3, RFC4, RGS5, RHEB, RIF1, RIOK3, RLF, RMI2, RNASEH2B, RNF150, RNF207, RNMT, RNPC3, ROBO1, RORA, RRAGC, RRM1, RRM2, RSBN1, RSRC1, RSRC2, RSRP1, RTKN2, RUVBL2, RYBP, RYR2, S100A11, S100A13, S100A4, S100A6, SAC3D1, SACK1D, SACS, SAE1, SCAF11, SCD, SCLT1, SELENOS, SELENOW, SEPHS1, SEPTIN10, SERF2, SERPINH1, SERTAD2, SFPQ, SGCB, SGIP1, SGO1, SGO2, SH3PXD2A, SH3RF2, SHCBP1, SIPA1L2, SIVA1, SKA1, SKA2, SKIL, SLBP, SLC16A1, SLC1A3, SLC25A4, SLC25A6, SLC2A1, SLC2A3, SLC38A1, SLC38A2, SLC3A2, SLC6A6, SLC8A1, SLF1, SLF2, SLFN13, SLIT3, SLK, SMARCA1, SMARCA4, SMC1A, SMC2, SMC3, SMC4, SMCHD1, SMG1, SMPX, SMS, SNCA, SNRNP70, SNRPB, SNRPC, SNRPD1, SNRPE, SNRPG, SNTA1, SNU13, SOCS3, SOD3, SON, SORBS2, SORT1, SOX11, SPAG4, SPAG5, SPARC, SPC24, SPC25, SPDL1, SPTAN1, SPTBN1, SRP14, SRP9, SRRM2, SRSF10, SRSF2, SRSF3, SSRP1, STAT3, STBD1, STC2, STIP1, STMN1, SUGP2, SUN2, SUPT16H, SUZ12, SVIL, SYNE1, SYNE2, TACC3, TAF1D, TAGLN, TANC1, TAOK1, TARS1, TBL1XR1, TCAP, TEAD1, TENT5A, TESC, TFPI2, TFRC, TIMELESS, TIMP1, TK1, TLNRD1, TMED5, TMEM106C, TMEM160, TMEM176A, TMEM176B, TMEM97, TMPO, TMSB10, TMSB15A, TMSB4X, TMX4, TNFRSF12A, TNMD, TNNC1, TNNI1, TNNI3, TNNT2, TNPO1, TNRC6B, TNS1, TOMM7, TOP2A, TOPBP1, TPGS2, TPI1, TPM1, TPT1, TPX2, TRIM59, TRIOBP, TRIP13, TROAP, TTC3, TTF2, TTK, TTN, TUBA1A, TUBA1B, TUBA1C, TUBB, TUBB4B, TUBB6, TUBG1, TUT4, TYMS, UACA, UBALD2, UBB, UBC, UBE2C, UBE2S, UBE2T, UBR4, UHRF1, UQCR10, UQCR11, UQCRB, UQCRH, UQCRQ, USP1, USP34, USP9X, UTRN, VCAN, VCL, VEGFA, VIM, VMP1, VPS13A, VPS13C, VRK1, WBP11, WDHD1, WDR45B, WDR76, WEE1, WNK1, WSB1, XIRP1, XIRP2, XRCC2, XRCC5, XRCC6, YBX1, YEATS4, YWHAH, ZBTB43, ZDHHC12, ZEB1, ZFYVE16, ZGRF1, ZMYM2, ZNF292, ZNF367, ZNF638, ZNF714, ZNF724, ZRANB2, ZWILCH, ZWINT
Column: 41467_2023_43312_MOESM5_ESM.xlsx-All_DEGs-Unnamed_7
Caption: transcriptionally distinct clusters in both control and CI organoids (Fig. 5C, D, Supplementary Data **2**)  Supplementary Data 2

Genes (306): ABCA7, ADCY5, AHNAK2, AK4, AKR1B1, ALDOA, ANGPT1, ANKRD1, ANXA2, ANXA5, APLP2, APOE, ARG2, ARHGEF9, ARLN, ASPN, ASS1, ATP13A3, ATP2A2, ATP5F1B, ATP5F1D, ATP5F1E, ATP5MC2, ATP5MC3, BGN, BNIP3, BNIP3L, C11orf96, C12orf75, CALM1, CALU, CCDC141, CCL2, CCL21, CCND2, CD151, CD63, CD81, CDH2, CDK2AP2, CDKN1A, CEBPD, CFI, CITED2, CKB, CKM, CLIC4, CLU, CNN1, CNN3, COL14A1, COL18A1, COL1A1, COL1A2, COL3A1, COL4A1, COL4A2, COL6A3, CORIN, COXFA4, CPEB4, CRABP2, CREM, CRIP1, CRYAB, CSRP1, CTSB, CTSZ, CXCL12, DBI, DCN, DLC1, DLK1, DNAJA1, DNAJC15, DPYSL3, ECH1, EGFL7, EGLN3, EGR1, EIF2S2, EIF4B, ELN, EMC10, ENO1, ENO2, ENO3, ETS2, F10, FABP5, FAM162A, FAM177A1, FBLN1, FBN2, FBXO32, FGF12, FGF13, FN1, FOS, FSTL3, FTL, G0S2, GAPDH, GATA6, GBE1, GNG11, GPD1L, GPI, GPX4, GSTP1, GUK1, HES1, HIF3A, HLA-C, HMGB2, HOPX, HSP90B1, HSPB2, HSPB3, HSPB6, ID1, ID2, ID3, IFITM2, IFITM3, IGF1, IGF2, IGFBP2, IGFBP5, IL32, INHA, IRF2BP2, IRX3, ITGB1, ITPKB, JADE1, KCNE5, KCNH2, KIFAP3, KLHDC3, KLHDC8B, KRT18, KRT19, KRT8, LAMB2, LDB3, LDHA, LDHB, LEFTY2, LGALS3, LNPK, LRPAP1, LTBP3, LUM, MAN1C1, MAP3K20, MDH1, MFAP2, MFAP4, MGP, MGST3, MIF, MIMS2, MLF1, MMP11, MMP2, MOXD1, MSRB2, MT1X, MTCH1, MTPN, MTUS2, MXRA7, MYBPC3, MYH7, MYH7B, MYL2, MYL3, MYL4, MYL7, MYOM1, MYOZ2, MYZAP, NARF, NDRG4, NICOL1, NMRK2, NOAZFP, NPPB, NR4A1, NR4A3, NREP, NRP2, NT5DC2, OBSCN, P4HA1, P4HA2, P4HB, PDIA3, PDLIM3, PDLIM5, PEA15, PFKP, PGAM1, PGAM2, PGK1, PHLDA3, PKIG, PKM, PLCG2, PLCXD3, PLD3, PLN, PLOD1, PLOD2, PLS3, PMEPA1, POSTN, POU2F2, PPP1R12B, PPP1R14B, PPP1R1A, PRDX4, PROCR, PSME1, PTMS, PYGB, RAI14, RAMP1, RARRES2, RBM20, RBM24, RDH10, RDX, REEP5, RGS3, RHOBTB3, RHOQ, ROMO1, RRBP1, RYR2, S100A10, S100A11, S100A6, SCN5A, SEC62, SELENON, SELENOS, SEPTIN7, SERPINE2, SERPINF1, SERPINH1, SH3BGR, SH3BGRL3, SH3KBP1, SH3PXD2A, SH3RF2, SKIL, SKP1, SLC16A3, SLC1A3, SLC2A3, SLC30A1, SLC39A10, SLIT3, SMYD1, SOD3, SOX4, SPARC, SPHKAP, SPOCK1, SPOCK2, SSR4, ST6GAL1, STARD4, SULT1E1, SYAP1, TACC2, TAGLN, TCAP, TECRL, TFPI2, TFRC, TGFBI, TIMP1, TIMP3, TMED9, TMEM163, TMEM176A, TMEM176B, TMOD1, TMSB10, TMSB4X, TNFRSF12A, TNNT2, TPI1, TPM3, TPM4, TSC22D1, VKORC1, VSNL1, VWA1, WLS, XPO4, ZBTB16, ZFP36L1
Column: 41467_2023_43312_MOESM5_ESM.xlsx-CM1_HF_vs_control-Supplementary_Table_2_Differentially_expressed_genes_in_CM1_heart_failure_vs_control; 41467_2023_43312_MOESM5_ESM.xlsx-CM1_HF_vs_control-Unnamed_7
Caption: transcriptionally distinct clusters in both control and CI organoids (Fig. 5C, D, Supplementary Data **2**)  Supplementary Data 2

Genes (220): AASS, ABCA7, ACSL3, ADCY5, ADSS1, AGPAT5, AHNAK2, AK4, ALDOA, ALPK3, ANK3, ANKRD1, APOE, ARG2, ARHGAP45, ASPN, ATP13A3, ATP2A2, ATP2B4, BEX3, BMPR2, BNIP3, C11orf96, CACHD1, CADM1, CALU, CCDC141, CCDC80, CCL2, CCL21, CCND2, CDC42BPB, CDC42EP3, CFLAR, CKM, CMYA5, CNN1, COL14A1, COL1A1, COL1A2, COL3A1, COL4A1, COL4A2, COL5A1, COL5A2, COL6A2, COL6A3, CORIN, COX8A, COXFA4, CPNE5, CXCL12, CXCL8, DCN, DICER1, DLK1, DPYSL3, DYNC2I1, ECE1, EGFL7, EGLN1, EGLN3, ELL2, ELN, EMC10, ENO1, ENO2, ERO1A, EXTL3, FAM162A, FAU, FBLN1, FGF12, FITM1, FN1, FN3K, FNDC3B, FOS, FSTL3, FTL, G0S2, GAPDH, GBE1, GFOD1, GNG11, GPI, HK2, HLA-C, HMGB2, HSPB3, ID3, IGF1, IGF1R, IGF2, IGFBP2, IGFBP5, IL32, INSR, ITGB1, KCNQ1, KDM4B, KIF1A, KIF26B, KIFAP3, KRT19, LBH, LDHA, LGR4, LMO7, LNPK, LTBP3, LUM, MAN1C1, MAP1A, MBTPS1, MFAP2, MFAP4, MGP, MGST3, MIF, MMP15, MMP2, MRC2, MT1X, MTPN, MTR, MXRA7, MYBPC3, MYCBP2, MYH10, MYH7B, MYL12A, MYL3, MYL4, MYL7, MYOZ2, NCOR2, NPPB, NREP, NRP2, P4HA1, P4HA2, P4HB, PDK1, PDK3, PDLIM3, PDLIM5, PEG10, PGAM2, PGK1, PKM, PLCE1, PLCG2, PLEC, PLOD1, PLOD2, PMEPA1, POSTN, PPP1R1A, PPP3CA, PTPN11, PYGB, RAI14, RAPGEF1, RARRES2, RBM20, RBM24, RDH10, RDX, RHOBTB2, RNF207, RORA, RRBP1, S100A11, SACS, SAT1, SCD, SCN5A, SDK2, SELENON, SERPINE2, SERPINF1, SH3PXD2A, SH3RF2, SKIL, SLC16A3, SLC1A3, SLC2A1, SLC2A3, SLC6A8, SLIT3, SLMAP, SOX4, SPARC, SPARCL1, SPOCK1, SPOCK2, ST6GAL1, SYNPO, TAGLN, TBL1XR1, TECRL, TFPI2, TFRC, TGFBI, TIMP1, TIMP3, TMED9, TMEM120B, TMEM47, TNNC1, TNNT2, TPI1, TSC22D1, TTC3, TXNIP, VEGFA, VLDLR, WSB1, ZBTB16
Column: 41467_2023_43312_MOESM5_ESM.xlsx-CM2_HF_vs_control-Supplementary_Table_2_Differentially_expressed_genes_in_CM2_heart_failure_vs_control; 41467_2023_43312_MOESM5_ESM.xlsx-CM2_HF_vs_control-Unnamed_7
Caption: transcriptionally distinct clusters in both control and CI organoids (Fig. 5C, D, Supplementary Data **2**)  Supplementary Data 2

Genes (320): ABCA7, ABCF1, ACTG1, ADCY5, ADGRB2, ADSS1, AFG3L2, AHNAK2, AK4, AKR1B1, ALDOA, ANK3, ANKRD1, ANXA5, APOE, AREG, ARG2, ARHGAP45, ARID1B, ARLN, ASPN, ASS1, ATF3, ATP13A3, ATP1A1, ATP2A2, ATP5F1E, BEX3, BNIP3, BNIP3L, BRI3, BZW1, C11orf96, C12orf75, CA9, CADM1, CALM1, CALU, CAP2, CAST, CBX6, CCDC141, CCDC34, CCL2, CCL21, CCN2, CCND2, CD151, CD36, CD63, CDK2AP2, CFC1, CFLAR, CMC4, CNN1, COL14A1, COL1A1, COL1A2, COL3A1, COL4A1, COL5A1, COL6A2, COL6A3, CORIN, COX17, COX20, COX6A2, CPNE5, CRABP2, CSRP1, CSRP2, CSRP3, CXCL12, CXCL8, CYB5R1, DARS1, DCN, DDT, DES, DLK1, DPCD, DPYSL3, DYNC2I1, EGFL7, EGLN1, EGLN3, EIF1, EIF2S2, EIF5, ELL2, ELN, EMP2, ENO1, ENO2, ENO3, ERICH1, ERO1A, F10, FAM162A, FBH1, FBXO2, FGF11, FGF12, FITM1, FN1, FRY, FSTL3, FTL, FXYD1, G0S2, GALK1, GAPDH, GATA6, GBE1, GNAS, GNG11, GPD1L, GPI, GPX4, GSTP1, GUCY1A2, GUK1, HCFC1R1, HEPH, HIF1A, HLA-C, HMGB2, HOPX, HSP90AB1, HSPB3, HSPB6, ID1, ID3, IER3, IFITM3, IGF1, IGF2, IGFBP2, IGFBP5, INHA, INSIG2, IRF2BP2, IRX3, ISCU, ITGB1, KIFAP3, KLHDC3, KRT18, KRT19, KRT8, LAMB1, LAMB2, LBH, LDB3, LDHA, LGALS1, LGALS3, LNPK, LRRC10, MAP3K20, MASP1, MB, MDK, MFAP2, MFAP4, MGP, MIF, MMP2, MMP24OS, MRPL17, MT1G, MT1X, MT2A, MTFP1, MTPN, MTUS2, MXRA7, MYBPC3, MYH7, MYL4, MYL7, MYLK3, MYZAP, NAMPT, NAP1L1, NARF, NDRG4, NICOL1, NMB, NOL3, NPPA, NPPB, NR4A1, NREP, NSRP1, NUPR1, ODAM, P4HA1, P4HA2, P4HB, PDK1, PDK3, PDK4, PDLIM2, PDLIM3, PDLIM5, PEA15, PFKP, PGAM1, PGAM2, PGK1, PGM1, PHLDA3, PKM, PLCG2, PLOD1, PLOD2, PMEPA1, PNCK, POSTN, PPP1R12B, PPP1R1A, PRDX1, PRDX4, PRMT2, PTGDS, PTMA, PTMS, PYGB, RABAC1, RAI14, RARRES2, RBM20, RBM24, RBP1, RBPJ, RDX, RHOBTB3, RIMKLA, RIOK3, RNMT, ROMO1, RORA, RRAD, RRAS, S100A10, S100A11, S100A13, SAMD4A, SCP2, SCUBE3, SEC61G, SELENON, SELENOS, SEPTIN7, SERPINE2, SERPINF1, SH3BGRL3, SH3PXD2A, SH3RF2, SKIL, SKP1, SLC16A3, SLC1A3, SLC2A1, SLC30A1, SLC6A8, SMAP1, SMYD1, SNAP91, SNRPN, SOX4, SPAG4, SPARC, SPARCL1, SPHKAP, SPOCK1, SPOCK2, SSR4, STBD1, STC2, TACC2, TECRL, TFPI2, TFRC, TGM2, TIMP1, TIMP3, TMED9, TMEM120B, TMEM45A, TMSB10, TMSB4X, TNFRSF12A, TNNI3, TOP2B, TPI1, TPM4, TSC22D1, TTC3, TUBA1B, TUBA4A, TUBB3, TXLNB, TXNIP, UNC45B, VCAM1, VDAC1, VDAC2, VEGFA, VEGFB, VIM, VKORC1, VSTM2L, VTI1B, WDR45B, WDR54, WSB1, XPO4, ZNF106
Column: 41467_2023_43312_MOESM5_ESM.xlsx-CM3_HF_vs_control-Supplementary_Table_2_Differentially_expressed_genes_in_CM3_heart_failure_vs_control; 41467_2023_43312_MOESM5_ESM.xlsx-CM3_HF_vs_control-Unnamed_7
Caption: transcriptionally distinct clusters in both control and CI organoids (Fig. 5C, D, Supplementary Data **2**)  Supplementary Data 2

Genes (511): A1BG, AASS, ABCA7, ABCB6, ABCD3, ACTA2, ACTG1, ACTN2, ADCY5, ADPRHL1, ADSS1, AGO2, AGPAT5, AHNAK2, AK1, AK4, AKAP6, AKIRIN1, AKR1B1, ALDH3A2, ALDOA, ALKBH5, ALPK2, ANK3, ANXA2, ANXA5, AQP1, AREG, ARG2, ARHGAP29, ARHGAP45, ARID5A, ARLN, ASCC1, ASPN, ASS1, ATF3, ATF7IP, ATP2A2, ATP5F1E, ATP5MC1, ATP6V0C, B2M, BCAM, BEX3, BNIP3, BNIP3L, BRI3, BTG1, BTG3, BZW1, C11orf96, C12orf75, C19orf53, C1orf105, CA9, CADM1, CALM1, CALM2, CALU, CAMK2D, CAP2, CASQ1, CAST, CBX1, CBX6, CCDC141, CCDC34, CCDC80, CCDC85B, CCL2, CCL21, CCM2, CCN2, CCND2, CCNI, CD151, CD164, CD2AP, CDC42, CDK2AP2, CDKN1A, CDKN1C, CFC1, CFLAR, CHMP4B, CIB1, CILP, CKM, CLU, CMC4, CMTM3, CMYA5, CNN1, COL14A1, COL18A1, COL1A1, COL1A2, COL3A1, COL5A1, COL5A2, COL6A3, CORIN, COX16, COX17, COX20, COX7A2, CPNE5, CRABP2, CREM, CSRP1, CSRP2, CSRP3, CTNNAL1, CTSB, CTSZ, CXCL12, CYB5R1, DAP, DARS1, DDIT4, DDT, DES, DHX40, DKK3, DLC1, DLK1, DNAJB1, DNAJB2, DNAJC15, DPCD, DPYSL3, DSP, DYNC1LI2, DYNC2I1, EGFL7, EGLN1, EGLN3, EIF1, EIF2S2, EIF5, ELL2, ELN, ELOB, EMILIN2, EMP2, ENO1, ENO2, ERBB2, ERI3, ERO1A, ETV5, F10, FABP5, FADS1, FAM114A1, FAM162A, FAM177A1, FBL, FBN2, FBXO2, FBXW11, FGF11, FGF12, FN1, FNBP1L, FSTL3, FTH1, FTL, FUNDC2, FXYD1, GABARAPL1, GADD45G, GALK1, GAPDH, GATA6, GBE1, GCHFR, GFOD1, GNAS, GNG11, GPD1L, GPI, GPX4, GSTP1, GUCY1A2, GUK1, H4C3, HACD1, HADHB, HCFC1R1, HEPH, HES1, HIF1A, HILPDA, HK2, HLA-C, HMGB2, HSP90AB1, HSPB3, HSPB6, ID3, IER3, IFI6, IGF1, IGF2, IGFBP2, IGFBP5, IGFBP6, IL1RAP, IL32, INHA, INSIG2, IRF2BP2, ISG15, ITGB1, ITGB1BP2, JUND, KCNQ1, KIF21A, KIFAP3, KISS1R, KLHL24, KRT18, KRT19, KRT8, LAMA2, LAMB1, LAMB2, LBH, LDB3, LDHA, LGALS1, LGALS3, LGALS3BP, LHFPL6, LLPH, LMAN1, LMO7, LNPK, LUZP1, MACF1, MAN1C1, MAP3K20, MARCHF3, MASP1, MDH1, MDH2, MDK, METRN, METTL23, MFAP2, MFAP4, MGP, MIEN1, MIF, MMP2, MMP24OS, MORC4, MRPL17, MTFP1, MTPN, MTR, MTUS2, MXRA7, MYBPC3, MYH10, MYH7, MYH7B, MYH9, MYL3, MYL4, MYL7, MYLK3, MYOM1, MYZAP, NAMPT, NAP1L1, NARF, NAV1, NDRG4, NDUFS6, NDUFV1, NEBL, NGLY1, NICOL1, NMB, NNT, NOL3, NPC2, NPEPPS, NPPB, NPW, NREP, NRP1, NRP2, NSRP1, OBSCN, ODAM, P2RX1, P4HA1, P4HA2, P4HB, PAFAH1B3, PAK2, PALLD, PALM2AKAP2, PAM, PDCD10, PDK1, PDK3, PDK4, PDLIM2, PDLIM3, PDLIM5, PEA15, PEG10, PFKP, PGAM1, PGAM2, PGK1, PGM1, PHLDA3, PHLDB2, PKIA, PKM, PKP2, PLCG2, PLEKHA3, PLOD1, PLOD2, PLP2, PLS3, PMEPA1, PNCK, POLD4, POPDC1, POSTN, PPP1R12B, PPP1R14B, PPP1R14C, PPP1R1A, PPP3CA, PRDX1, PRDX4, PROCR, PROS1, PSD3, PTGDS, PTMA, PTMS, PTPRA, PTTG1IP, PYGB, QKI, RAB5C, RAI14, RALBP1, RAP1B, RARRES2, RBKS, RBM20, RBM24, RBP1, RBPJ, RCAN1, RCN3, RDH10, RDX, RHOB, RHOBTB3, RHOQ, RIMKLA, RIOK3, RNF207, RNMT, ROMO1, RORA, RRAD, RRAS, RYR2, S100A10, S100A11, S100A13, SAMD4A, SARAF, SCARB1, SCD, SDHA, SDK2, SEC61G, SEC62, SELENOM, SELENON, SELENOS, SERF2, SERP1, SERPINB1, SERPINE2, SERPINF1, SERPINH1, SERPINI1, SETD3, SH3BGRL3, SH3PXD2A, SH3RF2, SIGIRR, SIPA1L2, SKIL, SKP1, SLC16A3, SLC1A3, SLC25A23, SLC2A1, SLC2A3, SLC30A1, SLC39A10, SLC6A8, SLCO5A1, SLIT3, SLMAP, SMAP1, SMPX, SMYD1, SNAP91, SNRPN, SORBS2, SOX4, SPAG4, SPARC, SPARCL1, SPATS2L, SPHKAP, SPOCK1, SPTBN1, SRL, SSR4, ST13, STAU1, STBD1, STC2, STK17A, STOX2, SYT11, TACC2, TAF11, TAGLN, TAGLN2, TBC1D22A, TEAD1, TES, TFPI2, TFRC, TIMP1, TIMP3, TKT, TMED9, TMEM120B, TMEM134, TMEM176A, TMEM176B, TMEM258, TMEM45A, TMEM47, TMOD1, TMSB10, TMSB4X, TMX4, TNFAIP1, TNFRSF12A, TNIP1, TNNC1, TNNT2, TPD52, TPI1, TPM3, TPM4, TPT1, TRIB1, TRIM55, TSC22D1, TTC3, TTN, TUBA1A, TUBA1B, TUBA4A, TUBB3, TXLNB, TXNL4A, UCHL1, UNC45B, UPP1, VAMP5, VCAM1, VDAC1, VDAC2, VEGFA, VEGFB, VIM, VKORC1, VLDLR, VTI1B, WDR45B, WDR54, XIRP1, XPO4, YBX1, YBX3, YWHAE, YWHAH, ZNF106
Column: 41467_2023_43312_MOESM5_ESM.xlsx-CM4_HF_vs_control-Supplementary_Table_2_Differentially_expressed_genes_in_CM4_heart_failure_vs_control; 41467_2023_43312_MOESM5_ESM.xlsx-CM4_HF_vs_control-Unnamed_7
Caption: transcriptionally distinct clusters in both control and CI organoids (Fig. 5C, D, Supplementary Data **2**)  Supplementary Data 2

Paper: PMC10713677 (part 1 of 3)
